Paper: PMC5645615
Source: Rummagene, which extracts columns of genes from supplementary tables. Genes are given as human symbols even where the study used another organism, and not in the table's order.

Column: WJG-23-6817.nxml--Gene_symbol
Caption: by qRT-PCR (P < 0.05), and others approached significance (P < 0.1 - MAN2B2, SLC**3**)  qRT-PCR significance of selected genesGNEMUC20REG4MAN2A2MAN2B2SLC35A2RHOA1TFF1MAN2A1ST3GAL5MUC13PDK4GALNT10GALNT7MGAT2MUC1NEU1CLIP1LGALS2OGTAMIGO2ALG8GALK2SLC35A3FPGTCGNTJP3OCLNEPHA2IL32IL8
Genes (40): ALDOC ALG13 ALG3 AMIGO2 B3GALT6 B4GALNT3 B4GALT5 B4GALT6 CD164 DDOST DPM2 EDEM2 EXT1 GALK2 GALNT12 GMPPA GMPPB HMMR LGALS2 LMAN2 LY75 MAN1A1 MAN2A1 MANEA MCAM MPDU1 MUC13 NAGK OGT PARM1 PIGZ REG4 SLC35A3 SLC35B1 ST3GAL4 ST3GAL5 ST6GALNAC4 UGGT1 UGP2 VSIG1

Column: WJG-23-6817.nxml--Gene
Genes (30): ALG8 AMIGO2 CGN CLIP1 CXCL8 EPHA2 FPGT GALK2 GALNT10 GALNT7 GNE IL32 LGALS2 MAN2A1 MAN2A2 MAN2B2 MGAT2 MUC1 MUC13 MUC20 NEU1 OCLN OGT PDK4 REG4 RHOA SLC35A2 SLC35A3 ST3GAL5 TJP3
